Source: Rummagene, which extracts columns of genes from supplementary tables. Genes are given as human symbols even where the study used another organism, and not in the table's order.

Genes (17): NPPB, PGLYRP1, CTRC, ITM2A, S100A4, HAO1, IL12RB1, DKK1, CCL16, IL10, VSIG2, CD4, SRC, GDF15, NCR1, PDCD1LG2, EGFR
Column: mmc1.xlsx-Table_S3-Unnamed_1

Genes (16): GDF2, ICAM2, CEACAM1, TNFRSF10A, MMP7, BTN3A2, PCSK9, MILR1, FASLG, CD163, TNFSF13, IL4R, CLEC4D, FGF21, PRDX5, SPON2
Column: mmc1.xlsx-Table_S3-Unnamed_5

Genes (80): STOM, CA1, TLR5, CYSTM1, ARG1, CD177, THEM5, CASP5, DSC2, AMFR, SIAH2, PLEK2, CTNNAL1, CHPT1, H3C10, F5, PLSCR1, CLEC4D, TMOD1, HERC5, ANK1, IFIT3, SELP, IGF2BP2, GMPR, HP, ENDOD1, HEPACAM2, CA2, LIPN, SLC7A5, SGIP1, ITGA2B, IFIT1B, IFIT1, PIP5K1B, TMCC2, SLC26A8, METTL9, RSAD2, MT1X, TMTC1, CMPK2, H2BC26, MS4A4A, OR2W3, RNASE2, CISD2, FURIN, TRIM58, MBOAT2, RAP1GAP, VTI1B, KREMEN1, VNN1, SPTB, ANXA3, ARG2, ANKRD22, SLC14A1, H2AC13, LEPR, SLC22A4, CLIC2, ZER1, AHSP, IFI44, ABCC4, IL18RAP, SLPI, ANKRD9, MCEMP1, TNFAIP6, ORM1, GLRX5, OSBP2, XK, SLC1A5, NEDD4L, DOCK4
Column: mmc1.xlsx-Table_S5-Table_S5_Highly_differentiated_RNA_transcripts; mmc1.xlsx-Table_S5-Unnamed_2

Genes (66): EOMES, S1PR1, RUNX3, GPR183, SLAMF6, FGFBP2, CD3E, CD2, KLRC4, TCF7, MS4A1, GZMH, SLC38A1, ADGRG1, ZNF600, CD79A, FCRL1, PARP15, NELL2, KLRD1, CD22, CTSW, IKZF3, CD27, CD96, GZMK, TC2N, PYHIN1, SH2D1B, GNLY, IL7R, PRF1, CD6, RASGRP1, KLRK1, KLRF1, TESPA1, KLRB1, PTGDR, NFATC2, CD3G, LEF1, KLF12, NKG7, CD5, GZMA, IL2RB, PRKCH, KLRG1, SPN, CD3D, EVL, EEIG1, STAT4, TGFBR3, FCRL6, SEPTIN1, BACH2, FCRL3, MYBL1, SKAP1, KLRC3, GPR174, FCMR, CD28, TRAF5
Column: mmc1.xlsx-Table_S5-Unnamed_6

Genes (67): PTGDR, CD96, RASGRP1, FCMR, KLRD1, CD3D, TGFBR3, CD79A, NKG7, ZNF600, FGFBP2, PYHIN1, CD2, TESPA1, CTSW, IKZF3, EEIG1, LEF1, CD3G, BACH2, IL7R, SLC38A1, KLF12, KLRG1, GZMH, ADGRG1, CD27, RUNX3, CD28, IL2RB, TC2N, KLRC4-KLRK1, KLRC3, CD3E, SH2D1B, NFATC2, SEPTIN1, CD6, FCRL3, FCRL6, KLRF1, SLAMF6, PARP15, FCRL1, GPR174, MYBL1, NELL2, SPN, CD22, PRKCH, GNLY, GZMA, SKAP1, PRF1, EOMES, KLRC4, S1PR1, CD5, KLRK1, STAT4, MS4A1, EVL, GPR183, GZMK, TRAF5, TCF7, KLRB1
Column: mmc1.xlsx-Table_S5-Unnamed_7

Paper: PMC10844972
